Paper: PMC10336141
Source: Rummagene, which extracts columns of genes from supplementary tables. Genes are given as human symbols even where the study used another organism, and not in the table's order.

Column: 41746_2023_865_MOESM2_ESM.pdf-49-Gene
Caption: a range of physiological responses and behavioral processes, such as hormone secretion and sleep-wake cycles**1**  Supplementary materials
Genes (13): HYAL1 APEH SEMA3F TRAIP TMEM89 MST1R MST1 PRPF3 GPX1 CELSR3 CDHR4 IP6K1 DOCK3

Column: 41746_2023_865_MOESM2_ESM.pdf-50-GPX1
Caption: a range of physiological responses and behavioral processes, such as hormone secretion and sleep-wake cycles**1**  Supplementary materials
Genes (14): MST1R ZFP69B USP4 TRAIP RNF123 SEMA3F QRICH1 MST1 INKA1 APEH IHO1 GPX1 DOCK3 AMIGO3

Column: 41746_2023_865_MOESM2_ESM.pdf-52-SEMA3F
Caption: a range of physiological responses and behavioral processes, such as hormone secretion and sleep-wake cycles**1**  Supplementary materials
Genes (10): TRAIP SEMA3F C3orf18 USP4 UBA7 SLC26A6 KLHDC8B APEH MST1R MST1

Column: 41746_2023_865_MOESM2_ESM.pdf-54-Unnamed_2
Caption: a range of physiological responses and behavioral processes, such as hormone secretion and sleep-wake cycles**1**  Supplementary materials
Genes (15): APEH NICN1 IMPDH2 GMPPB C3orf62 SEMA3F MST1 HYAL1 TRAIP INKA1 C3orf18 AMIGO3 USP4 TUSC2 RNF123

Column: 41746_2023_865_MOESM2_ESM.pdf-55-Gene
Caption: a range of physiological responses and behavioral processes, such as hormone secretion and sleep-wake cycles**1**  Supplementary materials
Genes (12): SEMA3F MST1 TRAIP IMPDH2 MAPKAPK3 DOCK3 COL7A1 USP4 INKA1 APEH C3orf18 GPX1
